Paper: PMC11599469
Source: Rummagene, which extracts columns of genes from supplementary tables. Genes are given as human symbols even where the study used another organism, and not in the table's order.

Column: v1.xml-Table_1-Formulation
Genes (8): F7, F5, F3, F2, F9, F8, F10, ATP5PF
